Paper: PMC12358266
Source: Rummagene, which extracts columns of genes from supplementary tables. Genes are given as human symbols even where the study used another organism, and not in the table's order.

Column: fonc-15-1614058.nxml-Table_1-id; fonc-15-1614058.nxml-Table_2-id
Genes (9): ANXA5, ATP1A1, CHEK1, CLK1, HSP90B1, PRNP, PYGM, RNASE1, SIGMAR1

Column: fonc-15-1614058.nxml-Table_3-id; fonc-15-1614058.nxml-Table_4-Name_gene_ID; fonc-15-1614058.nxml-Table_5-SYMBOL
Genes (5): ATP1A1, CLK1, HSP90B1, PYGM, SIGMAR1

Column: Table1.xlsx-Sheet1-Supplementary_Table_1_Targets_for_solasonine
Genes (204): ABCC4, ACHE, ACP1, ADA, ADK, ADORA1, ADORA2A, ADORA3, ADRB2, AGTR1, AGTR2, AKR1C2, ALAD, ALDOB, AMD1, AMY2A, ANG, ANXA5, APOA2, AQP1, ATP1A1, AURKB, B4GALT1, BACE1, BCHE, BMP2, CA1, CA12, CA2, CALCRL, CAPNS1, CASP3, CASP7, CCND1, CCNT1, CCR3, CD22, CDA, CDK4, CDK9, CEL, CES1, CFB, CHEK1, CHI3L1, CHIA, CLK1, CLK2, CLK3, CLK4, CMA1, CSF1R, CSNK1G2, CTSB, CTSD, CTSV, CYP11A1, CYP17A1, DCK, DDX6, DHCR7, DHFR, DPP4, DRD2, DRD3, DRD4, DYRK1A, DYRK1B, DYRK2, DYRK3, EBP, EDNRB, EGFR, EGLN1, EGLN2, EPHB4, ERN1, ESR1, F10, FANCF, FBP1, FCAR, FKBP1A, FLT3, FNTA, G6PD, GALK1, GALNT1, GC, GDI1, GLB1, GLRX, GMPS, GRB2, GSTP1, HCK, HDAC1, HDAC6, HDAC8, HK1, HLA-A, HMGCR, HRH1, HSD17B11, HSP90AA1, HSP90B1, HSPA8, ICAM2, IGF1R, IL2, ITGA2B, ITGA4, ITGA5, ITGAL, ITGAV, ITGB1, ITGB3, ITGB5, ITGB6, ITPR1, JAK2, KCNH2, KCNH6, KDR, KIF11, LGALS7, LTB4R, LYZ, MAOB, MAPK1, MAPK10, MAPK14, MAPK8, MAPKAPK2, MET, METAP1, MMP13, MMP2, MMP3, MMP8, MMP9, MTOR, NOS2, NPC1L1, NR1H3, OPRD1, OPRK1, OPRM1, P2RY12, PDPK1, PFKFB3, PGR, PHGDH, PIK3CA, PIM1, PIM2, PIM3, PLAU, PNP, POLA1, PPIA, PRKACA, PRKCD, PRKDC, PRMT1, PRMT6, PRMT8, PRNP, PRSS1, PRSS3, PTGS1, PTGS2, PTPN1, PTPN2, PTPRA, PYGL, PYGM, RHO, RNASE1, S1PR1, S1PR3, SERPINA6, SHBG, SHH, SIGMAR1, SLC5A1, SLC5A2, SLCO1B1, SLCO1B3, SORD, SRD5A1, SRD5A2, STAT3, STS, SYT1, TACR2, TBXAS1, TGFBR2, THRB, TOP1, TPI1, TTR, TYMS, XIAP

Column: Table4.xlsx-Supplementary_Table_4-x
Genes (37): ACHE, ADORA3, ALAD, ANXA5, ATP1A1, B4GALT1, CA1, CA12, CD22, CDA, CFB, CLK1, CTSB, DYRK1B, DYRK3, ESR1, FCAR, FLT3, GSTP1, HRH1, HSP90AA1, HSP90B1, HSPA8, ITGA2B, ITGAL, ITGB3, KCNH2, LTB4R, LYZ, MMP8, PHGDH, PIM2, PLAU, PRKDC, PYGM, SIGMAR1, TPI1
